Source: Rummagene, which extracts columns of genes from supplementary tables. Genes are given as human symbols even where the study used another organism, and not in the table's order.

Genes (70): DTL CDC25A INTS7 EMSY CDC6 UNG DCLRE1A KNTC1 CLSPN EXO1 RAD51 DCLRE1B BLM H4C14 RPA2 RAD54L E2F2 CREBZF USP37 RRM1 H3C10 NFATC2IP CDCA5 H2AC16 PCLAF ZNF367 THAP10 RBL1 USP1 NPAT DSCC1 ATAD2 RMI1 H2AC14 EME1 THAP8 GINS3 CDCA7 XRCC2 ORC1 MCM3 RMI2 TCF19 HELLS SUPT16H BRCA1 MSH5 RFC4 PPM1D POLA2 TIPIN MCM8 WDHD1 SLBP BRCA2 DDIAS XPO1 ID3 RAD51AP1 MCM2 POLE2 H2AC12 RAD18 CEP295 BRIP1 ATAD5 CDC45 H2BC13 MCM5 MMS22L
Column: oncotarget-08-97736-s003.xlsx-Tabelle1-Gene

Paper: PMC5716687
